Paper: PMC12114235
Gene lists read by software from the paper's tables and supplementary files (Rummagene). Names were converted to human gene symbols, whatever the organism studied; row order is not kept.

Column: nutrients-17-01682.nxml-Table_1-Gene
Genes (13): ARG1, CCL2, CD163, CD80, CD86, COL1A1, FAS, FOXA3, IL10, IL12A, IL6, MRC1, SREBF1
